Paper: PMC6384061
Source: Rummagene, which extracts columns of genes from supplementary tables. Genes are given as human symbols even where the study used another organism, and not in the table's order.

Column: JVI.01682-18.nxml--Gene
Caption: control. The primers were designed using Primer Premier 5 software and are listed in **Table 1**  Primers for qPCRMxAISG15OASLIFITM1IFN-αIFN-L1PEDV-CV777 ORF3PEDV-JMS ORF3GAPDH
Genes (5): GAPDH, IFITM1, ISG15, MX1, OASL
